Paper: PMC4237828
Source: Rummagene, which extracts columns of genes from supplementary tables. Genes are given as human symbols even where the study used another organism, and not in the table's order.

Column: s12929-014-0073-3.nxml--Genes
Caption: changes in CRC. In this study, the frequency of promoter methylation of APC gene (**3**)  The comparison of promoter methylation of this study and other reports in colorectal carcinomasAPCAXIN2DKK3SFRP2SFRP4SFRP5SOX7SOX17WIF1WNT5a
Genes (9): AXIN2, SFRP4, SOX17, WIF1, APC, SFRP5, DKK3, SOX7, SFRP2
